Paper: PMC8548175
Gene lists read by software from the paper's tables and supplementary files (Rummagene). Names were converted to human gene symbols, whatever the organism studied; row order is not kept.

Column: IJE2021-2550399.nxml--lncRNAs
Caption: The function of lncRNAs at the posttranscriptional level is shown in **Table 3**  The function of lncRNAs at the posttranscriptional levelMEG3PTEN[73, 74]FOXO1SIRT1NLRP3/IL-1βNLRP3TLR4TIMP3p50NF-κB/NLRP3Gal-3/Mek/ErkMME
Genes (7): FOXO1, SIRT1, NLRP3, PTEN, TLR4, TIMP3, MME
